Paper: PMC12495225
Gene lists read by software from the paper's tables and supplementary files (Rummagene). Names were converted to human gene symbols, whatever the organism studied; row order is not kept.

Column: mmc1.xlsx-42-_and_126-day-old-Unnamed_1
Genes (658): AANAT, ABCB6, ABCC6, ABRA, ACE, ACKR4, ACSM5, ACTBL2, ACTC1, ACTG2, ADAM19, ADAM22, ADAMTS18, ADAMTS20, ADAMTSL2, ADGB, ADH1C, ADORA2B, ADRA2A, AGBL1, AGT, AGXT2, AHCY, AIFM2, ALOX5AP, AMER3, ANKIB1, ANKRD2, ANOS1, APOLD1, AQP4, ARAP2, ARFGEF3, ARHGAP12, ARHGAP15, ARHGAP30, ARHGAP39, ARHGEF1, ARK2C, ARL4C, ARRDC1, ART4, ASB12, ASB2, ASB5, ASS1, ATF3, ATG9B, ATP2B2, ATPSCKMT, ATXN7L2, AVPR1B, B4GALNT3, BAG3, BATF3, BCAS1, BCHE, BCL11B, BCL2A1, BCL6, BCO2, BFSP1, BHLHE41, BIN2, BMAL1, BMP7, C11orf87, C17orf58, C1QB, C1QC, C1QTNF2, C1QTNF3, C1QTNF6, C1S, C2CD4A, C2orf69, C8A, CA6, CA9, CACNA1S, CACNB1, CALCR, CAMK1, CAMK2A, CARMIL2, CASS4, CASTOR2, CAV3, CBS, CCDC141, CCDC39, CCDC92B, CCL17, CCL21, CCL26, CCL4, CCL5, CCR2, CCR5, CCR7, CD24, CD34, CD3D, CD3E, CD48, CD7, CD72, CD79B, CD8A, CDC42EP4, CDC42SE2, CDH15, CDH2, CDH6, CDH8, CDKL1, CDR2L, CERS3, CFAP100, CFAP44, CFAP61, CHRNA1, CHRNA9, CHRND, CHRNG, CISH, CKAP2, CLRN1, CLSTN2, CLU, CLYBL, CNR1, CNTFR, CNTN4, COL12A1, COL16A1, COL19A1, COL1A1, COL1A2, COL20A1, COL28A1, COL4A6, COLQ, COMP, CPA6, CPED1, CPS1, CPT1A, CR1, CRB1, CRELD1, CRELD2, CSRNP3, CST7, CTNNA3, CUTA, CWH43, CXCL12, CXCR5, CYB5R2, CYBB, CYGB, CYP24A1, CYP2R1, DDX24, DDX3X, DENND4A, DHX58, DIAPH3, DKK2, DLG5, DLK1, DNAAF1, DNAJA4, DNAJB4, DOCK2, DOCK8, DOK5, DPCD, DRC5, DRC9, DSCC1, DUSP1, DUSP15, DYNLT2, DZANK1, EFHD2, EIF4EBP1, ELN, ELOVL1, EML1, ENPP2, ENTREP1, EOMES, EPB41L3, EPN3, ERN2, ESR1, ETNK2, EVI2A, EYA1, F13A1, FABP1, FAM110C, FAM13A, FAM181A, FAM78A, FAT1, FBLN1, FBN2, FBXO39, FGB, FGFR1, FGL2, FHL1, FHL3, FOXO1, FREM2, FRMD3, FRMD7, FSBP, FSCN1, FSTL3, FTL, FXYD6, GALNT6, GAMT, GAS2L3, GATA3, GFI1, GIPC2, GJD2, GLIPR1, GLIS2, GLS2, GMIP, GNB3, GNLY, GOLGA7B, GPR158, GPR174, GPR18, GPR183, GPR20, GPR85, GRAMD1B, GRAMD4, GRAP2, GRAPL, GRIN2C, GRIP2, GSTA4, GSTT1, GTF2I, GTF2IRD1, GZMA, HACD4, HELQ, HERC4, HHIPL1, HIBADH, HMCN1, HPSE, HPX, HSPA2, HSPB7, HSPB8, HSPB9, HSPH1, HYDIN, IBSP, ICOS, IFFO1, IFIH1, IGDCC4, IGF2BP1, IGF2BP3, IGFBP3, IGLL1, IGSF10, IKBKE, IKZF1, IKZF3, IL17B, IL18R1, IL20RA, IL22RA2, IL2RA, IL2RG, IL6R, IL7, IL7R, INHA, INSIG1, IPO13, IRAG2, IRF4, IRS2, ISM1, ITK, JAK3, JAKMIP1, JAM3, JCHAIN, KAZALD1, KCNA3, KCND3, KCNE4, KCNG2, KCNH6, KCNH7, KCNJ11, KCNJ12, KCNJ3, KCNJ8, KCNK4, KCNN1, KCNN3, KCNT1, KCNT2, KIF23, KLF4, KLF5, KLHDC3, KLHDC7A, KLHDC8A, KLHL42, KY, LAPTM4B, LCAT, LCK, LCP2, LDLRAD1, LIMD2, LMOD2, LOXHD1, LPAR6, LPXN, LRIT1, LRIT2, LRP11, LRP2, LRRC17, LRRC3B, LRRC55, LRRTM4, LRTM2, LZTS3, MACROH2A2, MAP1A, MAP3K6, MAP3K7CL, MAP4K1, MAP6, MAPK4, MAPKAPK3, MAT1A, MATN1, MATN2, MCF2L2, MCOLN2, MEGF10, MEI1, METTL21C, MFAP2, MFNG, MFSD2A, MICAL1, MICAL2, MKX, MLF1, MLIP, MLLT3, MMP1, MRAS, MSL1, MSTN, MT-ND2, MVD, MXI1, MYADML2, MYBPC1, MYBPC3, MYC, MYCN, MYF5, MYMK, MYO15A, MYO1F, MYO1G, MYOC, MYOG, MYOZ2, MZB1, NAB2, NCF4, NCOR1, NETO2, NFASC, NFIL3, NKAIN3, NOL6, NOX1, NPR2, NPY4R, NR1D1, NR1D2, NR4A2, NRAP, NREP, NRG1, NT5DC1, NTRK3, NXT2, OAF, OBSL1, OGDHL, ORC3, ORM1, OSBPL10, OSGIN1, P2RX5, P2RX7, P2RY13, P2RY14, P2RY8, PAG1, PAK5, PALM2AKAP2, PAMR1, PAPLN, PAPPA, PAQR9, PARVB, PCYOX1L, PCYT1B, PDE10A, PENK, PER3, PI15, PIANP, PIK3C2B, PIK3CD, PIM3, PIMREG, PITX2, PJVK, PKD2L2, PKHD1, PKNOX2, PKP1, PLA2R1, PLAAT1, PLB1, PLD3, PLEKHA2, PLEKHG1, PLEKHN1, PLEKHO1, PLK4, PLP1, PLXNA2, PLXNB3, PLXNC1, PMM1, PNOC, POF1B, POU2AF1, PPDPF, PPIF, PPM1K, PPP1CC, PPP1R14C, PRDM16, PRF1, PRKCQ, PRKG1, PROK1, PROKR1, PROSER2, PRR33, PRSS23, PRTG, PRXL2A, PSMA5, PSMD11, PSMD3, PSTPIP1, PSTPIP2, PTGER4, PTK2B, PTPN21, PTPN22, PTPN7, PTPRC, QPCT, RAB36, RAC2, RAD54B, RAD9B, RAPGEF4, RASAL3, RASSF5, RETREG1, RFX5, RGR, RGS18, RGS20, RHOBTB3, RHOG, RILP, RIMS2, RNASE6, RNF144A, RNF207, RPP30, RRAD, RUNX2, RUNX3, S100A12, SACS, SAMSN1, SARDH, SASH3, SCN2B, SCRIB, SEMA3B, SEMA3F, SEMA6B, SERPINE2, SESN2, SETBP1, SFRP1, SFTPA1, SFTPA2, SFXN3, SH2B2, SH2D1A, SH2D2A, SH2D6, SH3PXD2A, SH3TC1, SHOC1, SKIC8, SLAMF1, SLC16A3, SLC16A9, SLC17A9, SLC1A2, SLC1A6, SLC22A4, SLC25A15, SLC25A25, SLC25A47, SLC26A5, SLC2A5, SLC34A1, SLC38A4, SLC41A3, SLC47A1, SLC47A2, SLC7A11, SLCO1B3, SMOC1, SMOX, SMPX, SMTN, SMTNL2, SNAP47, SNTB1, SOX8, SPART, SPNS3, SPTB, SREBF1, SRPX, SRXN1, SS18L1, SSTR3, ST6GALNAC1, ST6GALNAC6, ST8SIA6, STAMBPL1, STARD8, STAT4, STC2, STK32C, STRIP2, STUM, STYXL2, SYCE3, SYNC, SYNE2, SYPL1, SYTL1, SYTL3, TACR2, TAF4B, TAL2, TALDO1, TANC2, TARP, TEAD4, TEF, TEKT1, TET3, TGFB3, TGIF1, TGM4, THBS1, THRA, TINAG, TLL2, TMEM123, TMEM151B, TMEM26, TMEM37, TMOD1, TMT1A, TNC, TNFRSF21, TNFRSF25, TNFSF13B, TNFSF15, TNFSF8, TNNI1, TP73, TPM2, TPX2, TRAF3IP3, TRAF5, TRAT1, TRPM8, TTC24, TTYH2, TUBAL3, TXLNG, UBASH3A, UBB, UCP3, UNC13B, UPP2, UPRT, USP24, VGLL2, VIPR2, VNN2, VPREB3, VWA3A, WDR90, WNT9A, XCL1, ZAP70, ZBTB32, ZNF365, ZNF385B, ZNF395, ZNF703

Column: mmc1.xlsx-42-_and_180-day-old-Unnamed_1
Genes (921): AANAT, ABCB9, ABCG1, ABCG4, ABHD4, ABI3BP, ABLIM3, ABTB2, ACACB, ACE, ACE2, ACKR3, ACKR4, ACOD1, ACSBG1, ACSL5, ADAM19, ADAM8, ADAMTS12, ADAMTS13, ADAMTS15, ADAMTS18, ADAMTS19, ADAMTS20, ADAMTS3, ADAMTS5, ADAMTSL1, ADAMTSL2, ADCY6, ADGRB1, ADGRD1, ADH1C, ADM, ADRA2A, AFAP1, AFDN, AGMAT, AGTR1, AGTR2, AGXT2, AHCY, AIFM2, AJAP1, AKAP6, AKR1D1, ALDH1A2, ALDH3A2, ALPL, AMER3, AMY2A, ANGPT4, ANGPTL1, ANGPTL2, ANKRD2, ANO4, ANTXR1, AOAH, APCDD1L, AR, ARAP2, ARHGAP15, ARHGAP22, ARHGAP28, ARHGAP30, ARHGAP39, ARHGAP45, ARK2C, ARL4C, ASAP2, ASAP3, ASB5, ASCL4, ASPG, ASS1, ASXL3, ATF3, ATP12A, ATP6V0D2, ATPSCKMT, BAALC, BAG3, BAK1, BATF, BCL11B, BCL6, BCO2, BFSP1, BGN, BIN2, BMAL1, BMF, BMP5, BMP7, BNC2, BOC, BRCA2, C11orf87, C17orf58, C1QTNF1, C1QTNF2, C1QTNF3, C1QTNF4, C1QTNF5, C1QTNF6, C1QTNF7, C2CD4A, C4orf54, CA8, CA9, CACNA1G, CALHM5, CALML3, CAMK1, CAPN6, CAPS2, CARMIL2, CBLN3, CBS, CBX2, CCDC148, CCDC80, CCDC92, CCL19, CCL21, CCL4, CCL5, CCR2, CCR5, CCR7, CD24, CD247, CD274, CD34, CD3D, CD3E, CD48, CD7, CD79B, CD8A, CD9, CDC42SE2, CDH18, CDH2, CDH20, CDH23, CDK15, CDR2L, CELSR1, CELSR3, CENPK, CERCAM, CERKL, CFAP100, CFAP44, CHAC1, CHAD, CHIA, CHRD, CHRDL1, CHRNA1, CHRNA4, CIBAR1, CIDEA, CILP2, CISH, CKMT2, CLDN1, CLDN19, CLIC5, CLMP, CLRN1, CNNM1, CNR1, CNTLN, COL14A1, COL16A1, COL18A1, COL1A1, COL1A2, COL20A1, COL28A1, COL3A1, COL4A1, COL4A2, COL4A5, COL4A6, COL5A1, COL5A2, COL6A1, COL6A2, COL6A3, COL8A1, CORO2B, CPA6, CPAMD8, CPE, CPED1, CPZ, CR1, CRABP1, CREG1, CRH, CRISPLD2, CRYBB3, CSF3R, CSPG4, CSRP2, CST7, CTNND2, CTSS, CUBN, CWH43, CXCL14, CXCR4, CXCR5, CYBB, CYBRD1, CYP2R1, DACT2, DAZL, DCBLD1, DCLK3, DCT, DDX24, DEFB4A, DENND2C, DIPK1B, DIPK1C, DIRAS2, DISP2, DKK2, DLC1, DMRT2, DMRTB1, DNAAF9, DNAJA4, DNAJC9, DNMT3A, DOCK2, DOCK8, DOK2, DOK5, DPP7, DPT, DRAM1, DRAXIN, DRC3, DRP2, DSCC1, DUSP15, DYNC1I1, DYRK2, DZIP1L, EAF2, ECM2, ECRG4, EDARADD, EDIL3, EEIG2, EEPD1, EFHD2, EGFL6, EIF4EBP1, ELN, EMB, EMILIN2, EML6, ENOX1, ENTREP1, EOMES, EPB41L3, EPB41L5, EPHA3, EPHB2, ESR2, ESRRB, ETNK2, ETNPPL, EVC, EVC2, EVI2A, EZR, F2RL3, FAM107B, FAM110A, FAM110B, FAM131B, FAM13A, FAM149A, FAM162B, FAM180B, FAS, FAT1, FAT3, FBLIM1, FBLN2, FBLN5, FBLN7, FBN1, FBN2, FCRL4, FGF18, FGF7, FGFR1, FGFRL1, FHL3, FIGN, FIGNL2, FKBP10, FKBP1B, FMN2, FMNL1, FMO3, FOXO6, FREM2, FRMD1, FRMD3, FRMD4B, FRMD7, FRMPD2, FRMPD3, FSCN1, FST, FSTL1, FXYD6, GABRD, GALNT13, GALNT15, GALNT6, GAMT, GAS1, GCNT4, GDNF, GFI1, GFOD1, GFRA2, GIPC2, GJC2, GJD2, GLDN, GLI2, GLIPR1, GLIS2, GLP2R, GLRB, GLT1D1, GMIP, GNLY, GPR132, GPR139, GPR141, GPR149, GPR174, GPR18, GPR183, GPR20, GPT2, GPX7, GRAMD2A, GRAP2, GRAPL, GRIK1, GRIN2C, GSG1, GSN, GSTA4, GTF2I, GTPBP3, GTSE1, GZMA, H2AJ, HABP2, HACD1, HACD4, HAPLN3, HERC3, HERC4, HHIP, HLF, HMCN1, HNMT, HOPX, HOXA1, HOXA3, HPGD, HPSE, HPX, HS3ST1, HS3ST3B1, HS3ST5, HSF2BP, HSPA2, HSPB1, HSPB7, HSPB8, HSPB9, HSPG2, HSPH1, HTR4, HTRA3, HVCN1, IBSP, ICOS, IFI30, IFT172, IGDCC4, IGF1, IGF2BP1, IGF2BP3, IGFBP3, IGLL1, IKBKE, IKZF1, IKZF3, IL17A, IL17D, IL18R1, IL1RAPL2, IL20RA, IL21R, IL22RA2, IL2RA, IL2RG, IL4I1, IL6R, IL7, IL7R, INHBA, INKA2, IRAG2, IRF1, IRF4, IRS2, ITGA11, ITGA4, ITGB2, ITGBL1, ITIH3, ITIH5, ITK, JAK3, JAM3, JCHAIN, KANK4, KAZALD1, KCNA3, KCNC1, KCNC4, KCND3, KCNE1, KCNE3, KCNE4, KCNH6, KCNIP2, KCNJ8, KCNN3, KCNQ1, KCNU1, KCTD15, KDELR3, KIAA0408, KIAA0930, KIAA1671, KIF24, KIRREL1, KLF4, KLF5, KLF9, KLHDC3, KLHDC8A, KY, LAMA2, LAMA4, LAMB1, LAMB4, LAMC1, LAMP3, LAPTM4B, LAPTM5, LARGE1, LAT2, LCAT, LCK, LCP2, LECT2, LEUTX, LGALS2, LGALS3, LHFPL2, LIMD2, LMCD1, LMTK1, LOC102724197, LOXHD1, LPAR1, LPAR6, LPXN, LRFN2, LRIT1, LRIT2, LRP4, LRRC17, LRRC2, LRRC23, LRRC3B, LRRC55, LRRN1, LRRN4, LRRTM4, LSM10, LTBP1, LUM, LYZ, MACROH2A2, MAP3K15, MAP4K4, MAP6, MAP7, MARCHF11, MAT1A, MATN2, MB, MCAM, MCOLN2, MCUB, MED4, MEF2B, MEGF10, MFAP2, MFAP5, MGP, MICAL1, MINDY4, MKNK2, MLF1, MMEL1, MMP1, MMP10, MMP16, MMP17, MMP2, MMP23B, MMP9, MOB3B, MPZ, MRC2, MSC, MST1, MTSS2, MTTP, MTURN, MUSTN1, MXRA5, MYBPC1, MYCN, MYF5, MYH15, MYMK, MYO10, MYO18B, MYO1F, MYO1G, MYO7A, MYO7B, MYOC, MYRF, MZB1, NAB2, NALF2, NBEA, NCAPD3, NCF2, NEGR1, NEIL1, NES, NETO2, NEUROD6, NEXMIF, NFASC, NFKBIE, NGFR, NHLH2, NHSL1, NID1, NID2, NIPAL2, NKAIN2, NKAIN3, NKX3-2, NME1, NMRK2, NOS1, NOS2, NOX4, NOXO1, NPNT, NPR2, NR1D1, NR1D2, NR2F1, NRAP, NREP, NRG1, NRN1, NRXN1, NSUN7, NT5DC1, NTN4, NTRK3, NTSR1, NXNL1, OCSTAMP, OGN, OLFML1, OLFML3, ONECUT3, OPCML, OSBPL10, OTOGL, OTUD3, OVCH2, P2RX5, P2RX7, P2RY8, P3H2, P3H3, PAK5, PAK6, PAMR1, PAPLN, PAPPA, PAPSS2, PCBP4, PCDH11X, PCDHGC3, PCOLCE2, PCSK5, PCSK6, PCYOX1, PDCD1, PDCD1LG2, PDGFD, PDGFRA, PDLIM4, PEAR1, PEBP4, PENK, PER3, PIEZO1, PIK3AP1, PIK3CD, PIK3R3, PIK3R6, PIM3, PITPNM1, PJVK, PLA2G2A, PLA2G2E, PLA2G5, PLA2R1, PLCB4, PLEKHA6, PLEKHN1, PLP1, PLPPR4, PLXDC1, PLXDC2, PLXNA2, PLXNA4, PLXNC1, PMEL, PMEPA1, PMM1, PMP22, PNPLA2, PODN, POF1B, POFUT3, POSTN, POU2AF1, PPDPF, PPM1M, PPP1R14C, PPP4R4, PRDM1, PRF1, PRKG1, PROK1, PROKR1, PROSER2, PRPS2, PRR16, PRR33, PRR5L, PRRT1B, PSD2, PSTPIP1, PTGES, PTK2B, PTN, PTPN7, PTPRC, PTPRD, PTPRF, PTPRN, PTPRS, PXDN, QPCT, RAB26, RAB3C, RAC2, RALY, RAPGEF4, RASAL3, RASGEF1C, RASL11B, RASSF5, RASSF6, RERG, RGCC, RGR, RGS16, RGS19, RHOBTB3, RHOG, RIC3, RIMS2, RMDN1, RNF144A, RNF19B, RNF207, RNLS, ROS1, RPP30, RPS6KA1, RRAD, RTN4RL1, RUNX1, RUNX2, RUNX3, S100A12, SAMD11, SAMSN1, SARDH, SASH3, SATB2, SAXO1, SCARA5, SCD5, SCEL, SCG2, SCG5, SCIN, SCN4B, SCNN1A, SCRG1, SCUBE2, SDK2, SELENBP1, SEMA3A, SEMA3B, SEMA3D, SEMA6B, SEMA6D, SERPINF1, SERPINH1, SERTAD4, SFRP1, SFRP2, SFRP4, SFTPA1, SFXN3, SH2D1A, SH3PXD2A, SH3TC1, SHOC1, SLAMF1, SLC17A9, SLC1A2, SLC1A6, SLC25A17, SLC25A25, SLC25A47, SLC2A4RG, SLC2A6, SLC34A1, SLC35F6, SLC45A4, SLC47A2, SLC6A14, SLC6A15, SLC7A11, SLC7A5, SLC9A3, SMIM3, SMIM5, SMOC2, SMTN, SNCAIP, SNED1, SNTB1, SOCS2, SOSTDC1, SOX10, SOX8, SPARC, SPATA4, SPIC, SPNS3, SPON1, SRPX, SRPX2, SS18L1, SSTR5, ST3GAL4, ST6GALNAC3, ST8SIA6, STAC, STAMBPL1, STAT4, STC1, STRIP2, STUM, SUSD3, SUSD4, SYNC, SYP, SYPL1, SYT9, SYTL1, SYTL3, TAF4B, TAP1, TARP, TBC1D19, TCF7, TDRP, TENM2, TENM4, TESC, TFPI, TGM4, THBS4, THRA, THSD7B, TIMP4, TINAG, TLL1, TLL2, TLN2, TM4SF19, TMEM100, TMEM123, TMEM132C, TMEM132E, TMEM151B, TMEM17, TMEM45B, TMEM63C, TMEM74, TMEM86A, TMT1A, TMTC1, TNC, TNFAIP6, TNFRSF25, TNFRSF9, TNFSF11, TNFSF13B, TNFSF8, TNIP2, TNNT2, TNS1, TPM2, TRABD2B, TRAF3, TRAF3IP3, TRAT1, TRIL, TSKU, TSPAN1, TTC39A, TTC39B, TTC7A, TTLL4, TTYH2, TUBB6, TYR, UBASH3A, UBB, UBTD1, UNC13D, UPP2, UTP3, VAMP2, VASH2, VAT1L, VEGFD, VGLL1, VIPR1, VIPR2, VPREB3, VSTM4, VWA1, VWA3A, WDR54, WFDC1, WNK2, WNT4, WNT5A, WNT9A, XBP1, XIRP1, ZAP70, ZBTB32, ZC3H12C, ZDHHC20, ZNF385A, ZNF385D, ZNF521, ZNF703

Column: mmc1.xlsx-126-_and_180-day-old-Unnamed_1
Genes (422): ABCD2, ABI3BP, ABLIM3, ACACB, ACOD1, ACSL1, ACSL4, ADAM19, ADAM8, ADAMTS12, ADAMTS13, ADAMTS15, ADAMTS2, ADAMTS20, ADAMTS6, ADAMTSL1, ADD3, ADGB, ADGRD1, ADM, ADORA2B, AFF3, AGBL1, AGTR1, AGTR2, AGXT2, ANGPTL1, ANGPTL2, ANKRD2, ANTXR1, ANXA2, ANXA7, APOLD1, AQP4, ASB2, ASIC1, ATG9B, ATXN7L2, B3GNT4, BAALC, BAK1, BCAS1, BEGAIN, BGN, BHLHE40, BICC1, C1QA, C1QTNF2, C1QTNF4, C4orf54, C8A, C8orf48, CA6, CA8, CA9, CACNA2D3, CAMK2A, CAPN6, CAV3, CBX2, CCDC80, CCDC92, CDC42EP4, CDH20, CDH23, CDH8, CDR2L, CENPK, CERCAM, CFAP61, CHAD, CHRNA1, CHRNA4, CHRNB2, CHRND, CHRNG, CIBAR1, CIDEA, CLDN1, CLU, CNP, CNTFR, CNTNAP1, COL14A1, COL18A1, COL19A1, COL1A2, COL21A1, COL3A1, COL4A1, COL4A2, COL4A3, COL5A1, COL5A2, COL6A1, COL6A2, COL6A3, COLEC12, COMP, CORO2B, CPAMD8, CPT1A, CRABP1, CRH, CRISPLD2, CSRP3, CTSC, CUBN, CXCL14, CYP1B1, DACT2, DAZL, DCLK3, DCN, DDX3X, DES, DHX58, DIPK1B, DIPK1C, DIRAS2, DISP2, DLGAP2, DMRT2, DMRTB1, DNAJC6, DPT, DRAXIN, DZIP1L, EBF2, ECM2, ECRG4, EDIL3, EDNRB, EEPD1, EGF, EGFL6, EMP2, ENOX1, ENPP1, ENPP4, ESR1, ESRRB, ETNPPL, EVC, F3, FAM110A, FAM110B, FAM110C, FAM13A, FAM149A, FAM162B, FAM181A, FAM219A, FBLN2, FBLN5, FBN1, FBXO2, FBXO39, FGF23, FGF7, FGFRL1, FGL2, FHOD3, FIGN, FKBP1B, FOXO1, FRZB, GAS1, GFRA2, GLI2, GLP2R, GLRB, GPM6B, GRAMD1B, GRIP2, GSN, GSTT1, GTPBP3, HHIP, HMCN1, HNMT, HOGA1, HOPX, HOXA1, HS3ST5, HSPB7, HTRA3, HYDIN, IFIH1, IL17B, IL4I1, INHA, INSIG1, IRS1, IRS4, ISM1, ITIH3, ITIH5, KANK4, KBTBD13, KCNC1, KCNE3, KCNG2, KCNH7, KCNJ12, KCNK3, KCNK4, KCNT2, KCTD17, KCTD8, KDELR3, KIAA0408, KIAA1671, KLHL24, KLHL29, KLHL30, LAMA2, LAMA4, LAMB1, LAMC1, LHFPL1, LHFPL2, LMCD1, LMOD2, LOC102724197, LOX, LOXL1, LOXL2, LRP4, LRRC17, LRRC2, LRRN1, LTA4H, LUM, M1AP, MAP1A, MAPK13, MB, MCUB, MEGF10, METTL21C, MFAP5, MGP, MICAL2, MKX, MMEL1, MMP17, MMP2, MMP9, MRAS, MRC2, MUSTN1, MXRA5, MYH15, MYO15A, MYOM3, MYOZ2, NCAPD3, NCEH1, NDRG1, NEGR1, NEXMIF, NFIA, NFIL3, NHEJ1, NID1, NKX3-2, NMRK2, NOX1, NOXO1, NR1D1, NR4A2, NSG2, NTN4, OAF, OCSTAMP, OGDHL, OGN, OLFML1, ONECUT3, OPCML, OSGIN1, OSTN, PAK6, PALM2AKAP2, PAPSS2, PARVB, PCDH18, PCSK1, PCSK6, PCYT1B, PDE10A, PDE7B, PDGFRA, PDK4, PDZK1IP1, PEAR1, PER3, PIK3C2B, PIK3R3, PIK3R6, PIMREG, PKIG, PLEKHN1, PLN, PLPPR4, PLXDC1, PLXDC2, PM20D2, PNOC, PNPLA2, POSTN, PPM1K, PPP1R3C, PPP1R3D, PPTC7, PRDM16, PRKAA2, PRPS2, PRR16, PRR5L, PRSS35, PRTG, PTGES, PTN, PTPRN, PXDN, RAD54L2, RAD9B, RAI1, RET, RFLNA, RGCC, RGS16, RGS8, RHCG, RHOC, RHOV, RILP, RNF19B, RNH1, RPS6KA1, RTKN, RUNX1, RXRA, SAMD11, SCARA5, SCG2, SCN2B, SCN3B, SCUBE2, SEMA3D, SERPINF1, SFRP4, SGSM1, SKI, SLC25A15, SLC25A25, SLC26A5, SLC2A5, SLC38A4, SLC43A2, SLIT2, SMAD7, SMOC2, SMPX, SMYD1, SOBP, SOST, SPARC, SPON1, SPP1, SRPX, SRPX2, STEAP2, STXBP6, SYT9, TAL2, TBX18, TBX22, TENM2, TFPI, TGFB3, TGFBR3, THSD7B, TIMP4, TLL1, TMEM132E, TMEM164, TMEM26, TMEM63C, TMEM74, TNMD, TNNI1, TNS1, TPX2, TRIL, TRIM50, TRIM54, TSKU, TTC7A, TUBB6, UCHL1, UGCG, ULK1, UNC13B, UPP2, VAMP2, VAT1L, VGLL2, VIPR1, VWCE, WDR54, WDR90, WNK2, WNT2, WNT5A, WNT9A, ZBTB32, ZDHHC2, ZNF365, ZNF385D
